Paper: PMC7272487
Gene lists read by software from the paper's tables and supplementary files (Rummagene). Names were converted to human gene symbols, whatever the organism studied; row order is not kept.

Column: 12028_2020_959_MOESM2_ESM.docx-5-Study_Design
Caption: Supplementary material 2 (DOCX 80 kb)
Genes (5): GSTZ1, MAG, MAK, OCA2, SLC6A1
